Paper: PMC12705447
Gene lists read by software from the paper's tables and supplementary files (Rummagene). Names were converted to human gene symbols, whatever the organism studied; row order is not kept.

Column: 43587_2025_1006_MOESM3_ESM.xlsx-Supp_Table_1-Unnamed_1
Genes (1469): CRHBP, HNMT, TRIO, CINP, PXDC1, IL12RB1, FCRL1, TPST2, CNDP1, MSR1, RGS18, GFRAL, EGFR, FLT4, STAT3, RAB6B, GP5, GKN2, SPINK7, COLEC10, RBP1, NANS, THG1L, BET1L, IGFBP4, ASGR1, PSAPL1, THYN1, CHL1, OMD, CCL5, IGLL1, BTN3A1, IL20RA, CXCL5, NTM, TSG101, XRCC4, ADAMTSL2, QSOX1, RBP4, CD163, DAPP1, KNG1, DNAJB4, THSD1, UGDH, RTN4IP1, TGM3, TCL1A, FABP4, BPNT1, ECHS1, RIPK2, ALAD, TIMD4, C6, GBP2, APOF, IL6, SIGLEC6, CCL3L1, B3GNT2, RIGI, CCDC126, VAT1, PARVA, SNPH, BID, PNKP, CCL19, GSTO1, CETN3, CDNF, GZMM, WNT16, RARRES2, NLGN1, IDI1, CMBL, COL6A3, SLITRK1, GZMK, CBLN1, TF, CST7, MRE11, ADPRS, EVL, MMP8, VNN2, MAPRE2, KIAA1549L, TAFA5, UBE2N, ALDH6A1, CNTNAP2, ACOT13, APRT, CDKN1B, ASPN, WFDC5, ACY1, TNFRSF1A, RCAN1, AP2A2, FETUB, KPNA6, DOK2, NT5C2, FCN1, CEACAM8, B4GALT7, DSC2, AP4M1, ANXA7, LDLRAP1, SERPINF1, ADGRE2, CXCL1, FZD7, APOA4, DPY30, THBS3, PIP4K2A, MLN, ACADVL, PSG3, IL36R, PTGES2, LDHA, MCF2L, TNFSF13B, ENTPD1, NOTUM, IL34, MPO, SEMA6A, S100A16, SPINK5, PYGL, LARGE1, GFRA1, HS6ST1, CFHR3, GPT, TBCB, KLRB1, FAP, NUDT12, SDSL, PLXNA1, BPI, ADH7, NADK, BLVRB, HADH, TGM4, NHEJ1, HGD, P4HB, BMPER, IL18RAP, GNPDA1, PSME1, PDE4A, ADH1C, GNPNAT1, LRRC4B, VASN, TFPI, PTPRS, GCLM, SNX11, CD93, ARB2A, ERBB3, STAT6, TCN1, SPARC, ACADM, CCL28, LCN2, LIN7A, FLRT1, NECTIN4, PTEN, RAB31, REG1B, MPST, DUT, PLA2G12B, CALB2, HEXIM1, SPART, ACADSB, EPHA5, ITGA2, CDHR5, ULK3, ADA2, LRFN2, BRSK2, HTRA1, SHBG, MGAT2, SPHK2, IGF1R, PEX14, CCL18, CHST6, CLIC3, CHI3L1, CNTN1, ANXA11, SFRP5, ACP7, CHKB, RETN, SRA1, VOPP1, CCDC134, FMOD, CRP, SNUPN, NPTX1, CSK, CCL3, MAP2K1, C1R, PAK4, TMEM106A, GOLM2, NTNG1, CAMK2D, TINAGL1, GNMT, ADK, FLII, CD109, CD28, FRZB, EHBP1, DLK2, SPINT1, LCN1, FCRL6, BCAT2, WFDC1, PHPT1, HAVCR2, CRLF1, NAPG, CHAD, RALB, FGG, RIDA, LY86, CA13, ACAT1, CCL8, EFEMP1, CYTL1, ST6GAL2, BPHL, TMEM132C, PMEL, PXDN, COLGALT1, PDGFD, COL10A1, ICOSLG, NSF, GALNS, XXYLT1, PTPRJ, PGLYRP1, VTA1, CELA2A, EIF2B1, CPOX, CPXM1, PPP1R14A, CRNN, SEMA4A, PEBP1, CSRP1, ATXN3, PELO, ARG1, PPID, HSDL2, ANTXR1, KLK12, RFESD, FH, FREM1, SFRP4, CFHR2, CCL21, SIRPA, GPC5, SERPINE2, PRND, TFF1, UST, COLEC12, GSTM4, NOTCH3, S100A6, CPB2, FABP2, PARP1, BMP1, RECQL, RFK, SMAD1, LIMA1, FGF17, MATN4, COL3A1, MAPK9, UAP1, LGALS2, UNC5B, GZMA, PGLYRP2, KCNAB2, ATF6, RAB21, OLFM1, DARS2, CD300E, NMT2, OLFML3, DAPK2, VTI1B, FCRL3, SYK, ICAM5, CACNA2D3, PPT1, GFRA2, ENPP6, TWSG1, C1RL, CFI, TNR, KLK3, INHBB, WWOX, ALOX15B, LTF, CST1, EGLN1, SH3BP2, CDH5, EIF1AD, OPCML, ATOX1, MGAT1, STIM1, CXCL9, CLEC4C, IFIT3, PPIE, PLG, CADM3, TIGIT, MDH1, TNFSF15, CPA4, CBL, TNFSF14, PLA2R1, CTRB2, CD59, NME2, JAM3, TFPI2, PF4, HBEGF, SERPINA5, MAPK12, HMOX1, SH3GLB2, VWA2, FER, BST1, TNFRSF11B, CCDC80, PGM1, TSHR, PTK7, TAGLN2, BDNF, JUND, CAPSL, PSG5, ALDH1A1, TLR3, IL7R, CD7, COMP, CRADD, PLEKHA1, CCN6, NSFL1C, ACVRL1, SCLY, FCN3, DEFB4A, CD55, GSTM5, MAPK3, ARL3, FCMR, ACBD6, CNTN2, PTGR1, FKBP2, PPP1R1A, PRR15, CD209, FCRLB, IL9, PDCD5, SORCS1, MANBA, EDAR, EHF, STX8, APOL3, SOD3, FBLN7, ARFIP1, AHSA1, LIPN, ARSK, LAG3, GNLY, PATE4, SNCA, CBLN4, MMEL1, RET, WNT5B, FOXJ2, PCSK2, SPOCK3, CDCP1, CA10, CCM2, GREM2, GC, DTD2, ADAMTS5, HTATIP2, EBI3, FGFR3, GZMB, FGL2, TNFAIP6, CEMIP2, SULT2A1, PRSS27, LY9, CLIC5, PRPSAP1, RELT, TAGLN, GLB1, HSD17B14, SERPINB2, ALDH2, DPCD, LDHC, NPDC1, TPST1, HABP4, FJX1, ELANE, MAPRE1, CSGALNACT2, UCMA, TESC, SMAP1, MPPED2, MMP7, ELMO1, PMVK, CHST11, RAB22A, SCARF1, VIM, MMP2, HP, CCNH, ROR1, FSTL4, LGMN, ADH5, LMAN2, PSME2, ZNF592, DLL4, CPLX1, SERPINC1, GUK1, EPHB2, PIANP, C7, FOXO3, PLAAT2, SMOC2, MASP1, FAM171B, GPHN, GALP, AGFG2, CBR1, EGF, CRYGD, GLTPD2, COLEC11, SHMT1, ITPKA, RAP1GDS1, ATL1, FAM177A1, A2ML1, PRTG, LRP11, PLCG1, NLGN2, UNC5D, GIPC2, HGF, S100A2, ROR2, PRDX1, TPM4, CREG1, APOC3, SERPINA4, APCS, AHSG, NRP2, COA4, IGSF8, GAPDH, OSMR, AS3MT, SAR1A, CX3CL1, FGFBP1, GAA, FSTL3, APOC1, RLBP1, LCP1, C1orf198, PRG3, IDI2, CD72, GMPR2, CNN1, ARSB, RGMB, BTNL8, ACAP2, SIGLEC1, IL22, RPE, TBCE, PPIL1, C1QTNF9, PNPO, SVEP1, PZP, IL1RN, AMBP, XPNPEP1, G3BP1, LTBP4, CHST4, ACE, PPA2, GATM, ASF1A, DNAJA4, CFHR1, HCLS1, CAPG, STARD5, VWA1, RNASE3, MTHFSD, PCSK1, SRGN, SIRPB1, NDRG3, TIMP3, PNP, LGR4, REG3A, CD14, FLT1, CNRIP1, PLAU, SEMA4C, SIRPG, HNRNPAB, CD300LG, UBE2C, LRRTM4, MAP1LC3A, GDF10, GLUL, LANCL1, NT5C, ECM1, MDGA1, MDGA2, PTH, HOMER2, RTP4, SLITRK3, IHH, OMP, SMPDL3A, PMM1, NPY, CCL17, CMPK1, AMY2B, GP1BA, GGPS1, FAM171A1, PSMD9, ACP5, RSPO1, LSAMP, UXS1, H1-10, PLEK, SFTPB, TRH, TNFRSF18, GLCE, RCN1, FGF7, CXCL11, NTF3, ALDOB, SVIP, ADSS1, SECTM1, NT5DC3, PLXND1, PCNP, GGT5, NFASC, QSOX2, MANF, KRT1, BCL7A, GPNMB, CDON, DCTD, NDUFAF1, DSCAM, SMPD1, FAIM, FGF19, AP1G2, PECR, UBLCP1, CPNE1, LOXL3, RPL12, CPN2, CLUL1, ENDOU, PPIC, LRP4, IL22RA2, AAMDC, PCBD2, NPPA, CD86, FCRL4, LAP3, REG4, CCL22, DDOST, WFDC2, NPTX2, IVD, PRKCA, TPP1, DMKN, NEO1, HBZ, SERPINA12, PPP2R5A, SERPINF2, ALPG, TBL2, SEMA3C, LZIC, ERAP2, BLVRA, FTL, LRP8, LRTM1, NT5C3A, CD244, AASDHPPT, TPSB2, TECTB, CA6, ADI1, FCGR2B, JAG1, DPEP2, SLMAP, GLRX3, UBXN2B, PLD3, ALKBH3, SCN3B, C9, NBR1, MPI, ENG, TNFRSF21, SBDS, FSTL5, NCF1, PRDX6, GLIPR2, PLD5, ACYP2, PDK1, TTL, DNAJB11, SLAMF6, GREM1, APOBEC3G, SEMA7A, SELE, IRF2, NMT1, ALDH3A1, BCAM, QDPR, GLTP, ASAH2, PRSS57, NETO1, DKK1, SCO2, C1QL1, MGP, CXCL10, DYNLL2, BPNT2, ERAP1, FGF2, BPGM, FCGR2A, RRM2B, TNFRSF1B, FGFR1, FN1, GRN, LRIG1, ROBO1, YWHAB, PENK, HS3ST3B1, CCL23, CEL, SHANK3, MSMB, CADM1, RAD23B, RAB1A, SEPSECS, EFNA5, THAP4, EPHB1, IL6ST, FTCD, GCA, CA8, TES, TLL1, FABP6, FAHD1, RGMA, MSMP, WBP2, MARK3, NIT2, PTPN7, HK2, RTN4R, CD36, UROD, NID2, PSAP, ABLIM3, TNFRSF11A, MYBPC1, PDGFRA, SERPINH1, NRCAM, METAP1, IGFBP5, EDIL3, PCSK7, SDF2, SERPINE1, TNFRSF14, KYNU, NUCB2, LRIG3, TG, AK1, BPIFB1, TRUB1, GSTT2B, SNX8, FAM3B, C1QC, PARK7, TLR2, ECH1, MAP2K3, LANCL2, CRABP2, NTRK2, OAS1, AFM, PLOD3, MRC2, SPON2, LRRC4C, CD5L, PRXL2A, MMP9, NNMT, LYPD3, TNFSF12, CNTN4, GLRX, GABARAPL2, DNER, CD46, EFNB2, STAMBPL1, GNS, APOA5, SAA2, MFAP4, AOC2, MIA, PDLIM1, GAS6, PSG9, PRKCSH, CILP2, ART3, DPP7, CFL2, SFTPD, ZYX, IL18BP, TFRC, PROS1, LYPLAL1, ADAM12, PTPA, MYZAP, REG3G, DCLK1, DLL1, CD320, NRP1, NAGPA, TEPSIN, PDXK, B4GALT1, NMB, FUT3, GPX7, MAP3K3, MINPP1, CAPN2, SOST, OMG, A4GNT, HDHD2, S100A7, MFGE8, GCKR, CD83, CPLX2, SLIT2, CCL7, NCAM2, MERTK, CCL15, CCS, CAMP, SPARCL1, LDHB, MFAP2, MMP16, SMOC1, POLI, GSR, DTD1, LY75, AOC3, SLITRK5, LRRTM2, PLCG2, DEFB104A, TNFRSF8, DCXR, RHOC, CRTAM, DKK2, ARF4, DECR1, NEK7, CLINT1, CFHR4, HPCAL1, HRG, IFNAR1, TCEA2, FOLR3, USP8, PLOD2, ST6GALNAC6, SNAP29, ESAM, ANKRD27, MTHFD1, EYS, UBASH3B, IFI16, HDGF, YEATS4, OLR1, IL15RA, ANGPT2, GSTZ1, C4BPA, MATN2, CPM, LRP10, HIBCH, CAT, CXCL16, FBLN5, PRRX1, IGLON5, IGFALS, PSG4, TNFRSF19, WFIKKN2, COL2A1, LEFTY2, TGFBR3, PLXNA4, AMD1, FREM2, C3, TNFAIP8, EPHA7, COL6A1, PCOLCE, UBE2F, SUMO3, MCL1, UROS, EPDR1, CD68, FSTL1, ESS2, APMAP, MTHFD2, WWC1, CD200R1, MTRF1L, SH3BGRL3, GUCA2B, NAGK, IGFBP2, TMEM132D, PTGR3, GMPR, RPS6KA1, ADAM9, FOLR2, TNC, NRBP1, GAS1, ENPP7, COMT, PSG7, ENPP2, KYAT3, HHIP, MBL2, MMP12, ANXA2, ASPH, DSG2, CCL11, RNASE1, NELL1, MAX, CCL2, PIGR, GMDS, CRH, DKK3, IRAK4, PKDCC, HMG20B, ALDH5A1, PIK3CG, RSPO2, LTA4H, FAM20B, SPHK1, PRSS3, CP, DEF6, PPA1, ASIP, THBS4, PRSS22, SERPINA3, NPW, IL2RA, CD300C, HDHD3, PRKCB, LINGO1, PTGFRN, SEMA6B, OLFM2, SYT11, LRP12, IGFBP3, OAF, FCER2, HGFAC, MANEA, HBQ1, GBP1, ROBO2, ACBD7, IGFBP6, MMP10, GPCPD1, IGFBP7, DEFA5, TRDMT1, GFUS, NPTXR, ADH4, FBLN1, CCT5, DNAJB14, CACYBP, CHD1L, FASN, LGR5, ANGPTL3, UNC5C, TNFRSF17, HINT1, WIF1, CLSTN1, SFRP1, THBS1, TMED2, UGT1A6, MAPK8, GIP, SGK3, EPB41, AMIGO2, PAICS, KLC1, NUDT9, MANSC1, ANXA1, FAM234B, B3GALT4, F10, NPL, SHH, CYRIB, GPC6, PDCD6IP, CTRB1, GOLM1, MGMT, ARHGAP45, STX12, HAGH, KLK8, CST2, PRPSAP2, AMY2A, GLRX2, ALDH3B1, MXRA7, ITIH3, ACYP1, PDE5A, PDGFA, MAPK13, SUB1, PGLYRP3, CASS4, TIMP4, ALCAM, ADH6, NDST1, NID1, PLEKHA7, TEC, QPCTL, ISOC1, MMP19, IGFBP1, SNX1, DTX3L, HPSE, IFNGR1, IL27RA, NDE1, PLAT, UPP1, CNPY3, APLP2, SRL, BDH2, HSPB1, IL17B, GALNT13, FAS, CKMT2, FABP1, SIAE, TIRAP, CCL14, SERPINB4, PTHLH, NUDT5, MXRA8, A2M, CLEC1B, C5, PCDH9, AZGP1, ADAM23, MMAB, FLRT3, PPIH, CD48, VWC2, PCSK9, HMGCS2, A4GALT, NME7, IGSF3, INSR, CCL27, FKBP1B, S100A14, GRAP, SUPT20H, KREMEN1, OVCA2, REXO2, ECI2, KLK7, TLE5, PTN, LUM, DNAJB9, SH3BGRL2, GRAP2, NOG, SERPINA11, TXNDC5, MAGI2, VEGFA, GGH, IDUA, LBP, SIGLEC12, DCTPP1, HYAL1, PLA2G2A, ADAM22, MTHFS, GSTP1, ENPP5, SULT1A3, GLDN, CD248, MUC16, ARHGEF25, VPS26A, ACOX1, LGALS3BP, RPIA, SCG3, CNTFR, CHGA, MCEE, ARPC1B, S100A9, MATN3, FOLH1, DLK1, CXCL12, ANTXR2, CHGB, GSTA1, EVA1C, CFD, NUCB1, APOA1, HTN3, S100A12, ADM2, PTGDS, ASPA, APP, B3GALT6, LMOD1, F2, INSL5, NET1, ACY3, DNAJB6, ARRB1, INHBA, CA1, POLM, AIF1L, AMY1A, ELL3, FKBP7, ST8SIA6, IL17D, KIRREL2, ERO1B, NT5M, BMP7, DNAJC27, SPINK1, CALCB, DPEP1, DECR2, ART4, ARL4D, STAMBP, TALDO1, AGFG1, SERPING1, CRAT, GSTA2, PGP, RBP5, MYORG, CLSTN2, POMGNT2, CST5, SIGLEC14, ACSF2, STX7, PDIA5, NTRK3, PIP, SARS2, NEGR1, FGL1, PLTP, PPCS, INHBC, NOTCH1, GRAMD1C, UGT1A1, PF4V1, APOB, SAT2, ALDOC, ST13, PROK2, MPG, PDCD1LG2, CA11, HEXIM2, FUT5, S100A4, COCH, MYOC, GDI2, NME4, CST3, MRI1, BOC, SELPLG, BPIFA2, GRB10, OXT, GSTM3, TYRO3, COL1A1, GFER, BCL10, CD160, RCN3, CRTAC1, SLPI, SEZ6L, LRIT2, LGALS4, DTYMK, GDF15, TNFAIP3, PFKM, KRT5, IRAG1, SCGB3A1, BOLA1, BOLA3, ISG15, ADGRG1, HSPA13, FGR, PXYLP1, CSRP2, FAM151A, TTC9, CPPED1, ADIPOQ, NRXN3, TFF3, PEAR1, GM2A, PGM2, CLYBL, MUSK, TXNDC15, MCAM, SDF2L1, CHST15, GPN1, IDO1, COL28A1, IRF3, LYVE1, NPPB, PTPN9, MFNG, CD177, DNAJB12, LECT2, SERPINB5, BRPF1, LRPAP1, MET, FCN2, LEAP2, CD8A, DNAJC17, TXNL4B, FAM3D, HEBP1, GRHPR, TREML1, ISLR2, TRIM3, VEGFC, LRP2, CA3, ADH1A, HS6ST3, POFUT3, IBSP, NFKB1, TSSC4, TFF2, TREM2, GPD1, NRG4, LSP1, NAAA, NAP1L4, CHRD, RBM17, PI3, C1QTNF5, PGLS, BIN1, ITIH5, CER1, GNGT2, CKMT1A, SRI, EPHA4, PAWR, FIS1, IFNLR1, RRM1, DNAJB1, MGAT4C, VAV1, RSPO3, STUB1, LACRT, SORD, SCGN, ITIH1, NCAN, FUT8, GSN, HAVCR1, RSPO4, PKP2, FOLR1, SELENOW, FGF23, MIF, CYB5A, ICAM4, ETFA, CTSF, TGM2, NMRAL1, FLRT2, PDCD6, GNPTG, DUSP28, ACAN, ABHD10, CSF2RB, THBS2, DARS1, GSTT1, DBNL, SPINT2, PTPRU, CRYBB1

Column: 43587_2025_1006_MOESM3_ESM.xlsx-Supp_Table_3-Unnamed_3
Genes (43): FCGR3A, GPNMB, HAPLN1, APOE, NTN4, PTPA, ACOX1, POGLUT1, NUDT2, ARSB, BTN2A1, PCSK9, COCH, TAPBPL, SERPIND1, ABO, TLR1, CRYGS, DEFB1, PAM, BTN3A3, PLA2R1, EPO, ACP1, ERO1B, IL6, HIBCH, CCN3, BTN3A2, TMEM190, HAVCR2, COL6A1, BCL7A, CST6, LTF, PILRA, CTSB, TFPI, CTSS, TECTB, TNC, PRSS8, MSMP

Column: 43587_2025_1006_MOESM3_ESM.xlsx-Supp_Table_5-Unnamed_3
Genes (8): NMT1, EPHB4, PILRA, PAM, HTRA1, EPO, WBP2, EFEMP1

Column: 43587_2025_1006_MOESM3_ESM.xlsx-Supp_Table_12-Unnamed_1
Genes (25): TNC, HAVCR2, NMT1, EPHB4, TLR1, IL6, GPNMB, ARSB, EFEMP1, PAM, CTSS, NUDT2, CTSB, PRSS8, TFPI, SERPIND1, PCSK9, CCN3, APOE, BTN3A2, PILRA, EPO, BTN2A1, ABO, COCH

Column: 43587_2025_1006_MOESM3_ESM.xlsx-Supp_Table_12-Unnamed_17
Genes (25): CTSS, ABO, TNC, BTN3A2, CCN3, GPNMB, ARSB, COCH, IL6, EPHB4, PILRA, EPO, BTN2A1, APOE, CST6, CTSB, TFPI, HAVCR2, PAM, NUDT2, EFEMP1, SERPIND1, NMT1, TLR1, PRSS8

Column: 43587_2025_1006_MOESM3_ESM.xlsx-Supp_Table_16-Unnamed_8
Genes (25): CST6, PILRA, PCSK9, BTN3A2, EFEMP1, APOE, TLR1, IL6, EPHB4, PRSS8, GPNMB, CTSB, TNC, HAVCR2, PAM, TFPI, ABO, NMT1, ARSB, BTN2A1, COCH, CTSS, CCN3, SERPIND1, EPO

Column: 43587_2025_1006_MOESM3_ESM.xlsx-Supp_Table_17-Unnamed_1; 43587_2025_1006_MOESM3_ESM.xlsx-Supp_Table_17-Unnamed_21
Genes (7): TFPI, IL6, CTSB, ARSB, PRSS8, BTN3A2, CTSS

Column: 43587_2025_1006_MOESM3_ESM.xlsx-Supp_Table_20-Unnamed_2
Genes (48): POGLUT1, PRSS8, BTN3A2, DEFB1, TAPBPL, CRYGS, PTPA, FCGR3A, MSMP, NUDT2, BTN2A1, ACP1, GPNMB, IL6, CST6, WBP2, HAPLN1, COCH, TNC, PCSK9, PILRA, CCN3, BTN3A3, HIBCH, SERPIND1, ARSB, TMEM190, ERO1B, EFEMP1, PLA2R1, TECTB, LTF, EPHB4, EPO, TFPI, NTN4, ACOX1, TLR1, PAM, CTSB, NMT1, ABO, BCL7A, HAVCR2, APOE, CTSS, COL6A1, HTRA1

Column: 43587_2025_1006_MOESM3_ESM.xlsx-Supp_Table_21-Unnamed_3; 43587_2025_1006_MOESM3_ESM.xlsx-Supp_Table_23-Unnamed_3
Genes (42): ERO1B, TLR1, TMEM190, SERPIND1, NUDT2, TECTB, APOE, CCN3, HIBCH, PAM, NTN4, ABO, DEFB1, CTSB, HAVCR2, HAPLN1, BCL7A, LTF, IL6, BTN3A3, ARSB, BTN2A1, CTSS, BTN3A2, COL6A1, FCGR3A, MSMP, TFPI, PRSS8, GPNMB, CRYGS, PCSK9, COCH, ACP1, TNC, TAPBPL, CST6, PTPA, POGLUT1, PLA2R1, PILRA, EPO

Column: 43587_2025_1006_MOESM3_ESM.xlsx-Supp_Table_22-Unnamed_2
Genes (7): EPHB4, EPO, EFEMP1, HTRA1, NMT1, PILRA, PAM

Column: 43587_2025_1006_MOESM3_ESM.xlsx-Supp_Table_25-Unnamed_1
Genes (23): APOE, CCN3, PRSS8, COCH, IL6, HAVCR2, PAM, NUDT2, BTN3A2, SERPIND1, TFPI, BTN2A1, ACP1, ARSB, ABO, PILRA, TNC, EPO, CTSB, BCL7A, GPNMB, PCSK9, TLR1

Column: 43587_2025_1006_MOESM3_ESM.xlsx-Supp_Table_26-Unnamed_1
Genes (12): HAVCR2, CTSS, PRSS8, TLR1, ARSB, COCH, TFPI, GPNMB, APOE, PCSK9, CTSB, PILRA

Column: 43587_2025_1006_MOESM3_ESM.xlsx-Supp_Table_26-Unnamed_2
Genes (17): ABO, PCSK9, CTSS, ARSB, CTSB, BTN2A1, TFPI, GPNMB, PILRA, TLR1, CCN3, APOE, PRSS8, COCH, BTN3A2, HAVCR2, TNC

Column: 43587_2025_1006_MOESM3_ESM.xlsx-Supp_Table_30-Unnamed_3
Genes (14): PILRA, APOE, CRYGS, GPNMB, TLR1, POGLUT1, CTSB, NTN4, CTSS, ARSB, BTN3A3, COL6A1, HTRA1, EFEMP1

Column: 43587_2025_1006_MOESM3_ESM.xlsx-Supp_Table_31-Unnamed_2
Genes (10): ABO, APOE, PTPA, POGLUT1, BTN3A2, TFPI, PILRA, NTN4, FCGR3A, CTSS

Column: 43587_2025_1006_MOESM3_ESM.xlsx-Supp_Table_32-Unnamed_2
Genes (11): TFPI, EPO, CTSS, LTF, ARSB, GPNMB, CTSB, PCSK9, EPHB4, IL6, COL6A1
